Source: Rummagene, which extracts columns of genes from supplementary tables. Genes are given as human symbols even where the study used another organism, and not in the table's order.

Genes (25): MSANTD3, MYO10, NETO2, BNC1, ITGB6, SLC2A1, TENM2, PDPN, IGF2BP2, SESN3, ITGAV, PLXNA1, COL4A5, ITGA6, FBLIM1, FAM89A, P3H2, LAMB1, COL27A1, SNAI2, ENAH, COL7A1, TMEFF1, GPNMB, ITGA3
Column: pone.0046575.s001.docx-0-Gene_Symbol
Caption: in the Methods section. The list of the 71 probe sets is presented in **Table S1**  Seventy-one probe sets dysregulated in uninvolved oral samples and tumor samples of OSCC patients compared to normal oral mucosa from non-cancerous patients. (DOCX)  Click here for additional data file

Genes (28): STK3, SLC2A1, KLF7, IRS1, COL18A1, RTKN, PPFIA1, SIRPA, ACVR1, USB1, ATP2C1, ATP6V1C1, MSANTD3-TMEFF1, UBE2Q2, TRIO, ACTN1, AGRN, ASAP1, TMEM184B, OSMR, TCP11L1, GALNT2, DSE, RNF217, SHC1, NRIP1, FBLIM1, RRAS2
Column: pone.0046575.s001.docx-1-Gene_Symbol

Genes (9): CLDN11, NDRG2, GULP1, PADI1, SLC16A7, ANXA9, SMDT1, CLEC3B, GALNS
Column: pone.0046575.s001.docx-2-Gene_Symbol

Paper: PMC3460916
